Paper: PMC8766450 (part 3 of 3)
Source: Rummagene, which extracts columns of genes from supplementary tables. Genes are given as human symbols even where the study used another organism, and not in the table's order.

Column: 41467_2021_Article_27745.pdf-9-CMSS1_GLRX
Genes (39): NCOR2 STOML2 MYL12A GMFG CASP1 SLAMF9 SOD3 SEC61G POLR2I ATP1B3 ISG15 POLR3GL ANXA7 NDUFA13 PMEPA1 FKBP11 COL1A1 YBX1 NR1H2 STING1 CLIC3 EVL TC2N AGTRAP PSMB9 CTNNAL1 CD7 TSLIG1 SRI CARD16 NDUFS5 MRPL12 H4C3 ATP5MC1 DECR1 RTF2 CA9 CD248 ISLR
